Paper: PMC5964132
Gene lists read by software from the paper's tables and supplementary files (Rummagene). Names were converted to human gene symbols, whatever the organism studied; row order is not kept.

Column: fendo-09-00241.nxml--Gene_name
Caption: overexpression in MCF7 cells significantly reduced the pro-dormancy genes LIFR, SOCS3, TPM1, AMOT, P4HA1, HIST1H**2**  Dormancy genes are downregulated by parathyroid hormone-related protein (PTHrP) in MCF7 cellsLIFRSOCS3AMOTP4HA1HIST1H2BKSELENBP1TPM1QSOX1
Genes (8): AMOT H2BC12 LIFR P4HA1 QSOX1 SELENBP1 SOCS3 TPM1
